Source: Rummagene, which extracts columns of genes from supplementary tables. Genes are given as human symbols even where the study used another organism, and not in the table's order.

Genes (271): ABI3, ACADS, ACKR1, ACSL5, ACSM4, ADAMTS1, ADAMTS8, ADAMTS9, ADGRE2, ADGRE5, ADM, AKAIN1, ALDH3B2, ANGPTL4, ANKRD61, APRT, ARHGAP28, ARHGAP45, ARRDC2, ATF2, ATF7IP, ATOH8, ATP2B1, B3GNT5, BAG3, BATF3, BCL6B, BOC, C1S, CAPG, CAPRIN2, CAPS, CARD14, CAVIN4, CBLN4, CCBE1, CCNG1, CD14, CD300LG, CD37, CD81, CDC42EP2, CDK2AP2, CDKN1A, CFP, CHGB, CHRDL2, CHRM3, CHST2, CHST3, CLCN7, CNTFR, CNTNAP2, COLEC12, CORO1A, CRLF3, CRYAB, CRYBA2, CSF2RB, DCLK1, DDHD1, DEPP1, DHRS4, DLEC1, DNAAF19, DRC9, EIF4EBP1, EIF5A, ELAVL2, EPC2, EPHA2, ESS2, EXPH5, FAAP100, FABP2, FAM107A, FCGR1A, FCGR2A, FGD2, FGD3, FGF14, FKBP5, FOSL2, FOXP2, FOXQ1, FZD1, GABRA1, GAPT, GCC2, GLIS2, GLIS3, GLTPD2, GMIP, GNA15, GPR146, HAL, HBA1, HCLS1, HK2, HOXB9, HOXC6, HOXD8, HSPB1, HSPB8, HTRA4, IGFBP6, IGSF10, INPP5F, INTS5, ISL2, ITGA5, ITGB4, ITGBL1, KCNIP4, KCNK12, KCNK13, KCNK5, KLF6, LAIR2, LAMC2, LAT2, LBX1, LETM2, LFNG, LILRA3, LILRA5, LMO3, LNP1, LRRTM4, LSP1, LST1, MAP4K1, MASP1, MED25, MEP1B, MIER2, MIS18A, MNMIP1, MOGAT1, MSANTD1, MYBL1, MYH2, MYO1F, MYOG, MYSM1, NAGS, NCKAP5L, NDRG1, NEMP2, NFAM1, NKX6-2, NOS3, NPAP1, NPPC, NR1H3, NUBP2, NUPR2, OMG, OPALIN, OR2A1, ORAI1, ORC3, OXGR1, P2RY12, P2RY2, P2RY6, PAK4, PCBD1, PDE2A, PDIA4, PER1, PGF, PHYHD1, PLG, PLOD3, POLR1F, PPDPF, PPIG, PPP1R18, PSME3IP1, PTER, PTN, RAC2, RAMP3, RASD1, RAVER1, RBM27, RESF1, RESP18, RET, RGS20, RGS8, RP1, RRP1, RTEL1, SAMD11, SAMD13, SASH3, SDC4, SDS, SECTM1, SELENOM, SEMA3F, SEMA3G, SERPINF1, SERTAD3, SH3BP1, SHROOM1, SIGLEC10, SIK1, SIPA1, SLC11A1, SLC13A5, SLC17A9, SLC2A5, SLC31A2, SLC39A14, SLC8B1, SOD3, SPDYC, SPON2, STARD8, STX3, SYNJ2BP, SYT1, SYT10, TAF2, TBX18, TEX15, TEX22, THOC2, TIMELESS, TM4SF1, TMED1, TMEM140, TMEM176A, TMEM256, TMEM95, TMIGD3, TMT1A, TRIM11, TRIP4, TSC22D4, TSGA10, TSR3, TSSC4, TXNIP, TYROBP, TYW5, UACA, UMAD1, VAV1, VSIR, VSNL1, VSTM2B, WAS, WDFY4, WDR81, WNK3, ZBTB42, ZC3H12A, ZDHHC24, ZFP36, ZNF441, ZNF469, ZNF555, ZNF579, ZNF597, ZNF619, ZNF883, ZRANB2
Column: 41467_2025_65552_MOESM6_ESM.xlsx-S4_4_Venn_diagram-Unnamed_1

Genes (1942): A2M, A4GALT, ABCA13, ABCA6, ABCB6, ABCC12, ABCD1, ABCG1, ABCG4, ABHD14A, ABHD14B, ABHD4, ABLIM2, ABLIM3, ACADM, ACER2, ACKR1, ACOD1, ACOT11, ACP2, ACP3, ACSBG1, ACSL1, ACSL4, ACSL6, ACSM3, ACTMAP, ACTR1B, ACVR1, ACVR1B, ADAM15, ADAM17, ADAM23, ADAM28, ADAMDEC1, ADAMTS10, ADAMTS14, ADAP2, ADAR, ADCY4, ADCY5, ADCY6, ADCY9, ADD2, ADGRG1, ADGRG3, ADGRG5, ADGRG6, ADIPOR1, ADORA3, ADPRH, ADRA2A, ADRB2, ADTRP, AFAP1L1, AFAP1L2, AGAP1, AGFG1, AGFG2, AGO2, AGPAT3, AGRN, AGTPBP1, AGTRAP, AHNAK2, AHR, AHSP, AICDA, AIP, AK7, AKAP19, AKIRIN2, AKR1B1, AKR1B15, AKT1, AKT1S1, ALDH1A2, ALDH2, ALDH3B1, ALDOA, ALKAL2, ALOX12, ALOX5AP, ALPK1, AMIGO1, AMOTL2, AMY2B, ANGEL1, ANGPT1, ANK1, ANKDD1B, ANKH, ANKRD22, ANKRD46, ANKRD6, ANKRD9, ANKS6, ANLN, ANO10, ANTXR2, ANXA3, ANXA5, ANXA7, AP1B1, AP1S2, AP2M1, AP3B2, AP3S1, AP5B1, APBB1, APBB2, APMAP, APOBEC3B, APOBEC3C, APOBEC3F, APOBEC3G, APOBEC3H, APOL1, APOL2, APOL6, APP, AQP1, AQP3, AQP9, ARAP1, ARG2, ARHGAP18, ARHGAP21, ARHGAP6, ARHGDIB, ARHGEF10L, ARHGEF11, ARHGEF12, ARHGEF15, ARHGEF37, ARHGEF5, ARID3A, ARL4A, ARL4C, ARMCX4, ARRB2, ARSA, ART4, ASAP2, ASAP3, ASB9, ASCC2, ASPHD2, ASPM, ATF4, ATF5, ATG16L1, ATG3, ATOSB, ATOX1, ATP11A, ATP11B, ATP13A3, ATP1A3, ATP2A2, ATP2C1, ATP6AP2, ATP6V0C, ATP6V1A, ATP6V1D, ATP8A2, ATP8B2, ATP9A, ATXN1, AUNIP, AURKB, AUTS2, AVPR2, AXIN2, AXL, AZU1, B3GALNT1, B3GAT3, B4GALT5, BABAM1, BACE1, BAIAP2L2, BAIAP3, BAK1, BATF, BATF2, BAZ1A, BBS9, BCAM, BCAP29, BCAS4, BCL11B, BCL2A1, BCL2L1, BCL2L14, BCL2L2, BCL6, BCL9L, BDH2, BDKRB2, BEND7, BID, BIN2, BIRC2, BIRC5, BLOC1S1, BLVRB, BMAL2, BMF, BMP1, BMP2K, BMP6, BMP8A, BMPR1B, BMX, BNIP2, BNIP3L, BPGM, BPI, BRAP, BRCA2, BRD2, BRI3, BRPF3, BSCL2, BSDC1, BSG, BST1, BTBD6, BUB1, BUB3, C16orf46, C19orf38, C1RL, C1orf116, C1orf226, C2, C21orf91, C2orf42, C3AR1, C5, C5AR1, C5AR2, C9orf40, C9orf72, C9orf78, CA1, CA13, CA2, CA5B, CA8, CABP5, CALCOCO2, CALD1, CALHM2, CAMK1D, CAMP, CAMTA2, CAPZA1, CARD16, CARD19, CARS1, CASC3, CASP1, CASP2, CASP4, CASP5, CASZ1, CAVIN3, CBFA2T2, CBL, CBX7, CCDC136, CCDC70, CCDC71L, CCDC88B, CCDC9B, CCL15, CCL23, CCL3L3, CCL4, CCM2L, CCNB2, CCND1, CCND3, CCNDBP1, CCNE2, CCR4, CCR6, CCRL2, CD101, CD109, CD151, CD163L1, CD1B, CD1D, CD200R1L, CD24, CD247, CD27, CD274, CD300A, CD300C, CD300E, CD300LD, CD3E, CD40LG, CD5, CD55, CD5L, CD6, CD86, CD8A, CD8B, CD9, CD96, CDA, CDC20, CDC27, CDC42BPA, CDC42BPG, CDC42EP3, CDC45, CDCA2, CDCA3, CDCA5, CDH23, CDK1, CDKN1C, CDKN2B, CDKN2C, CDKN2D, CDON, CDT1, CEACAM3, CEACAM6, CELSR2, CENPA, CENPF, CENPV, CEP43, CEP55, CEP78, CFAP20, CFAP69, CFAP97, CFLAR, CGAS, CHMP2A, CHMP4B, CHMP5, CIMAP1B, CIROZ, CISH, CIT, CKAP4, CLCN4, CLDN15, CLDN5, CLEC10A, CLEC2D, CLEC4D, CLEC4G, CLEC5A, CLEC9A, CLIC1, CLIC2, CLIC5, CLK1, CLPSL1, CLSPN, CLSTN1, CLU, CMA1, CMAS, CMC1, CMKLR1, CMPK2, CMTM1, CMTM5, CNDP2, CNNM3, CNOT6L, COL11A1, COL15A1, COL16A1, COL17A1, COL4A6, COL5A1, COPS7B, COQ10A, CORO1B, CORO2A, CORO2B, COX17, COX5B, COX7B, COX8A, CP, CPA3, CPE, CPEB4, CPNE4, CPQ, CPT1A, CR1L, CR2, CRACD, CRAT, CREB5, CREG1, CRELD2, CRY2, CRYBB1, CSF1, CSPG5, CSTA, CSTB, CTH, CTLA4, CTNND1, CTSA, CTSC, CTSD, CTSE, CTSF, CTSK, CTSL, CTSW, CTTN, CUX1, CUX2, CXCL10, CXCL11, CXCL3, CXCL8, CYBA, CYBB, CYFIP1, CYP27A1, CYP2F1, CYP2S1, CYP2U1, CYP3A5, CYP4F3, CYP51A1, CYSLTR2, DAB1, DACT1, DACT3, DAGLA, DAPP1, DBP, DCAF10, DCAF12, DCAF6, DCLRE1A, DCLRE1B, DCUN1D1, DDI2, DDX10, DDX27, DDX54, DDX60L, DECR1, DEF8, DENND1A, DENND4A, DENND5B, DEPDC1, DGKD, DGKG, DHCR24, DHPS, DHRS3, DIPK1B, DIRAS2, DISP1, DLG4, DLGAP1, DLGAP4, DLGAP5, DLK1, DMD, DMTN, DMXL2, DNAAF11, DNAI2, DNAJB4, DNAJC6, DNASE1L1, DNASE2, DNASE2B, DNMBP, DOK3, DOK6, DPH3, DPY19L3, DRD1, DSCC1, DTX1, DTX3L, DUSP3, DYNC2H1, DYNLRB1, DYNLT1, DYSF, E2F1, E2F2, E2F7, E2F8, ECH1, ECM1, EDARADD, EEF1A2, EEF1G, EEPD1, EFCC1, EFR3A, EGF, EGR2, EGR3, EHBP1L1, EHD2, EHD3, EHMT2, EIF2AK2, EIF3D, EIF3G, EIF3K, EIF4A3, EIF4E3, ELL2, ELL3, ELOVL3, ELP1, EMB, EMC8, EMILIN3, ENDOD1, ENG, ENHO, ENO1, ENTPD3, EOMES, EPAS1, EPB42, EPG5, EPOR, EPS8, EPSTI1, EPX, ERCC6L, ERMAP, ERO1A, ESAM, ESCO2, ESPL1, ESYT2, ETS1, ETV6, ETV7, EXOC3L4, EXOSC7, EYA2, EZH1, F12, F13A1, F2RL3, F8A1, FABP7, FADS1, FADS2, FAM111A, FAM111B, FAM120A, FAM120AOS, FAM13A, FAM20A, FAM241A, FAM81A, FAM89A, FAM89B, FAS, FAXDC2, FBL, FBXL5, FBXO30, FBXO32, FBXO34, FBXO6, FBXO7, FBXO9, FBXW2, FCER1A, FCER1G, FCHO2, FCMR, FCN2, FDFT1, FDPS, FECH, FEM1B, FGD4, FGD6, FGF1, FGFR3, FGFR4, FHAD1, FHDC1, FHOD1, FIG4, FKBP11, FKBP1B, FKBP8, FLACC1, FLT3, FMNL3, FN1, FN3K, FOLR3, FOS, FOXM1, FOXO3, FOXO4, FRMD4A, FTH1, FTL, FURIN, FUT7, G0S2, G6PD, GABARAPL1, GABARAPL2, GAL3ST4, GALNT12, GALNT3, GAPDH, GAPDHS, GAREM2, GAS2L1, GAS6, GASK1B, GATA1, GATA3, GBA1, GBE1, GBP1, GBP2, GBP3, GBP6, GCA, GCH1, GCLM, GCNT1, GCNT3, GCSAML, GDAP2, GDE1, GDF15, GFI1, GFI1B, GFOD2, GGA2, GIMAP4, GINS2, GJA1, GLA, GLDC, GLRX, GLRX5, GLT1D1, GLUL, GMDS, GMPR, GNAZ, GNG11, GNLY, GNPAT, GNS, GOLIM4, GP1BB, GP5, GP6, GP9, GPATCH2L, GPC1, GPC4, GPD2, GPNMB, GPR15, GPR153, GPR160, GPR176, GPR183, GPR68, GPR84, GPR88, GPRIN2, GPRIN3, GPX1, GPX4, GRAMD1A, GRHL1, GRINA, GRM4, GRN, GSAP, GSDMC, GSDMD, GSE1, GSN, GSR, GTSE1, GUCD1, GUCY1A1, GUCY1B1, GYG1, GYPA, GZMH, H2AC13, H2AC19, H2AC4, H2AC6, H2AC8, H2BC11, H2BC12, H2BC18, H2BC21, H2BC5, H2BC9, H3C13, H3C2, H3C4, H4C12, H4C8, HACD4, HADHB, HASPIN, HAVCR2, HBG2, HBM, HBQ1, HBS1L, HBZ, HDAC11, HDAC4, HEATR9, HEBP1, HELB, HELZ2, HEPACAM2, HERC5, HGD, HIF1A, HIP1, HIPK1, HIVEP3, HK1, HK3, HLTF, HM13, HMBS, HMGB3, HMGCS1, HMGN2, HNRNPA0, HOOK3, HOXA1, HP, HSBP1L1, HSD17B12, HSPA5, HTATIP2, HUS1, HYCC2, ICA1, ICAM4, ID2, ID3, IDI1, IDO1, IFFO2, IFI27, IFI35, IFI44, IFI6, IFIH1, IFIT1B, IFIT3, IFNAR1, IFNAR2, IFNG, IFNGR2, IFNLR1, IFRD1, IFRD2, IFT172, IGF2BP2, IGF2BP3, IGF2R, IGFBP2, IHO1, IL10, IL10RB, IL11RA, IL16, IL17RA, IL18, IL18BP, IL1R2, IL21, IL2RA, IL2RB, IL4I1, IL7, IL7R, IMPDH1, INSIG1, INSR, INSYN2A, IRAG1, IRAK3, IRAK4, IRX3, ISCA1, ISG15, ITGA11, ITGA2, ITGA2B, ITGAD, ITGAV, ITGB3, ITGB5, ITK, ITLN1, ITPR1, ITPRIPL2, ITSN1, IVNS1ABP, JADE1, JADE2, JAK2, JAKMIP2, JCHAIN, JMJD1C, JOSD2, JUN, KANK2, KANSL1, KANSL2, KAT2B, KAT6B, KCND1, KCNE1, KCNIP2, KCNIP3, KCNJ10, KCNJ15, KCNJ9, KCNN3, KCNQ5, KCTD20, KCTD7, KDM7A, KEL, KHK, KIAA1671, KIF11, KIF14, KIF15, KIF20A, KIF24, KIF26B, KIF2A, KIF2C, KIF5B, KIFC1, KLF1, KLF12, KLF5, KLHDC8A, KLHL2, KLRB1, KLRC3, KLRC4, KLRD1, KLRF1, KLRG1, KMO, KMT5C, KNL1, KNTC1, KYNU, L1CAM, LACTB, LAG3, LAMC1, LAP3, LASP1, LAX1, LBR, LDB1, LDB2, LDB3, LDHA, LDLR, LDLRAP1, LEF1, LGALS3BP, LGR4, LIG1, LIG4, LILRA1, LILRA2, LILRB1, LILRB4, LIMK2, LIMS1, LINS1, LIPG, LITAF, LMLN, LMTK2, LONRF1, LOXL3, LPCAT2, LPCAT4, LPIN2, LPP, LRIG1, LRP11, LRP8, LRRK2, LRRN1, LTA4H, LTB4R, LTBP1, LTBR, LUZP1, LY6D, LY6G6F, LY96, LYL1, LYPD8, LYPLA1, LYSMD2, MACO1, MADD, MAFG, MAGEH1, MAGIX, MAMDC2, MAML2, MAMLD1, MAN1C1, MAOA, MAP1A, MAP1S, MAP2K3, MAP2K6, MAP3K11, MAP3K14, MAP3K15, MAP3K20, MAP3K4, MAP3K7CL, MAPK11, MAPK12, MAPK14, MAPT, MARCO, MARK3, MATK, MBNL2, MBNL3, MBOAT1, MBOAT2, MBP, MCEMP1, MCM10, MCM4, MCTP1, MEF2C, MEGF9, MELK, METTL4, MFAP3L, MFHAS1, MFNG, MFSD1, MFSD2B, MID1IP1, MIDN, MIMS2, MINDY1, MINK1, MITD1, MKI67, MKNK1, MKRN1, MMP1, MMP8, MMRN1, MN1, MOB1A, MOB1B, MOB3B, MOCOS, MOSPD2, MPC1, MPHOSPH8, MPIG6B, MPO, MPP1, MPP2, MPST, MR1, MRAS, MROH7, MRPL27, MRPS6, MS4A4A, MS4A6E, MSMO1, MSR1, MSRA, MSRB1, MSRB3, MT2A, MTCH2, MTF1, MTHFD2L, MTPN, MTRES1, MX1, MX2, MXI1, MYADM, MYADML2, MYBL2, MYCT1, MYEOV, MYH10, MYH14, MYL4, MYL6, MYL6B, MYL9, MYLK, MYO1D, MYO1E, MYO7B, MYOF, MYORG, NAAA, NABP1, NACC2, NAIP, NAP1L1, NAP1L5, NAPA, NAPRT, NARF, NATD1, NBEAL2, NCALD, NCAM1, NCK2, NCKAP1, NCKAP5, NCOA4, NCR1, NCR3, NDUFAF2, NECAP1, NECTIN1, NECTIN2, NEGR1, NEK2, NEURL1B, NEXN, NFATC2, NFATC3, NFIX, NFKBIE, NFKBIZ, NFYB, NHLRC2, NHSL1, NIBAN1, NIBAN2, NKD2, NKIRAS2, NLK, NLRC3, NLRC4, NLRP14, NMI, NMUR1, NOD2, NOP56, NOSTRIN, NOTCH1, NPDC1, NPL, NPPA, NPRL2, NPRL3, NPTN, NR1D2, NR1H2, NR2E1, NR3C2, NR4A2, NRAS, NRGN, NSA2, NSG2, NT5C3A, NT5M, NUAK1, NUB1, NUCLEOLIN, NUDCD3, NUDT4, NUF2, NUP58, NUSAP1, NXPH3, OAS2, OAS3, OASL, ODC1, OGN, OLFM4, OLFML2B, OLIG2, OR2W3, ORC1, OSBPL10, OSBPL5, OSMR, OTUD1, OTULINL, P2RX1, P2RY14, P3H2, PACS1, PAFAH2, PAIP2B, PAQR5, PAQR9, PARD3, PARP10, PARP11, PARP14, PARP3, PARP9, PARVB, PARVG, PBX1, PBXIP1, PCCB, PCDH1, PCDH12, PCGF3, PCGF5, PCK2, PCNX4, PCSK6, PDCD1, PDCD10, PDCD1LG2, PDCD4, PDE3A, PDE3B, PDE4A, PDE5A, PDE6H, PDE7A, PDE8B, PDGFB, PDGFD, PDK1, PDK4, PDLIM7, PDZK1IP1, PEAK1, PEAK3, PEAR1, PEBP1, PER2, PER3, PF4V1, PFDN5, PFKFB2, PFKFB3, PFKFB4, PFKP, PGA4, PGAM1, PGAP1, PGAP3, PGAP6, PGGHG, PGK1, PHC1, PHC2, PHF11, PHF20, PHF21A, PHOSPHO1, PHTF1, PI16, PICALM, PIDD1, PIGC, PIK3CB, PIK3IP1, PIK3R1, PIK3R6, PIM1, PIM2, PIM3, PINK1, PISD, PKHD1L1, PKIG, PKLR, PKM, PKMYT1, PLA2G15, PLA2G2D, PLA2G4C, PLAAT3, PLAAT4, PLAC8, PLAGL2, PLAU, PLAUR, PLCB2, PLCD1, PLCL2, PLD4, PLEC, PLEK, PLEKHB1, PLEKHG3, PLEKHG5, PLEKHM3, PLEKHO1, PLEKHO2, PLIN2, PLK1, PLK2, PLLP, PLP2, PLPP3, PLS3, PLSCR1, PLVAP, PLXDC1, PLXNA2, PLXNB3, PLXND1, PNP, PNPLA2, POC1B, PODXL, POLD3, POLR1E, POLR1G, POMGNT2, POMP, POU2F2, POU6F1, PPBP, PPFIA4, PPFIBP2, PPIC, PPIF, PPM1A, PPP1R10, PPP1R15A, PPP1R3B, PPP1R3D, PPP2R2B, PPP2R5B, PRAM1, PRCP, PRDM4, PRDM8, PRDX2, PRDX6, PRIMA1, PRKACB, PRKAR2B, PRKCD, PRKCH, PRKD3, PRKG1, PRKX, PRMT1, PRNP, PROK2, PROS1, PRRC2B, PRRG4, PRRT2, PRSS21, PRSS23, PRTFDC1, PSIP1, PSMA6, PSMB2, PSMB3, PSMB6, PSMB8, PSMB9, PSMC2, PSMD4, PSME2, PSTPIP2, PTAFR, PTCHD1, PTDSS1, PTEN, PTGDR2, PTGER2, PTGES, PTGR1, PTGS1, PTK2, PTK2B, PTMA, PTMS, PTPN1, PTPN12, PTPN13, PTPN4, PTPRJ, PTPRK, PTPRS, PTX3, PVRIG, PXT1, PYHIN1, R3HCC1, RAB13, RAB1A, RAB20, RAB27B, RAB39A, RAB3GAP2, RAB3IP, RAB5A, RAB6B, RAD54L, RALGAPA2, RALGDS, RAMP1, RAMP2, RANBP10, RAP1A, RAP2A, RASGEF1A, RASGRP4, RASL10A, RASSF1, RASSF6, RBM38, RBM4B, RBPMS2, RCAN3, RDH12, RECQL4, RELB, RELL1, RELT, RENBP, RETN, RGS3, RGS6, RGS9, RHAG, RHEX, RHOC, RHOH, RHOQ, RIGI, RILPL2, RIMS3, RIOK3, RIPK3, RIPOR3, RLF, RMND5A, RNASE2, RNF10, RNF11, RNF113A, RNF115, RNF122, RNF125, RNF144A, RNF144B, RNF152, RNF182, RNF19B, RNF220, RNF6, RNH1, ROBO2, ROMO1, RORA, RORC, RPA1, RPA2, RPL10A, RPL11, RPL13, RPL13A, RPL14, RPL19, RPL27, RPL27A, RPL29, RPL3, RPL31, RPL35, RPL41, RPL5, RPL6, RPL8, RPS13, RPS14, RPS16, RPS17, RPS18, RPS21, RPS24, RPS27, RPS28, RPS3, RPS5, RPS8, RRAGD, RRAS, RRAS2, RRM2, RRP12, RSL24D1, RSPH3, RSU1, RTN2, RTN4, RTN4RL2, RUNDC3A, RUNX2, RWDD3, RXRG, S100A16, S100A2, S100A6, S1PR1, S1PR5, SAMD14, SAMD3, SAMD9L, SAMSN1, SARAF, SASH1, SBF2, SC5D, SCARF1, SCD, SCIN, SCML4, SCO2, SCRN1, SCUBE3, SCYL2, SDAD1, SDC3, SDHB, SEC14L5, SEC24A, SEC24D, SELENBP1, SELENOK, SELENOP, SELP, SEMA4C, SEMA5B, SERPINA1, SERPINA5, SERPINB1, SERPINE1, SESTD1, SF3A1, SF3A3, SFMBT2, SGF29, SGO2, SGSH, SGTB, SH2D1A, SH2D1B, SH3BGRL3, SH3BP5, SH3RF1, SHC2, SHROOM3, SHROOM4, SIAH2, SIAH3, SIRAL2, SIRPB2, SKA1, SKAP1, SKAP2, SLAMF9, SLC11A2, SLC13A4, SLC16A1, SLC16A10, SLC18A2, SLC18B1, SLC1A4, SLC1A6, SLC22A16, SLC22A4, SLC25A20, SLC25A24, SLC25A27, SLC25A29, SLC25A37, SLC25A38, SLC25A39, SLC26A11, SLC26A3, SLC26A4, SLC26A8, SLC2A10, SLC2A13, SLC2A14, SLC2A3, SLC2A4RG, SLC2A6, SLC30A1, SLC36A1, SLC38A11, SLC39A1, SLC39A8, SLC40A1, SLC43A1, SLC43A3, SLC4A1, SLC4A7, SLC51A, SLC6A4, SLC6A9, SLC71A2, SLC7A5, SLC7A7, SLCO2B1, SLCO4C1, SLFN11, SLFN12, SLFN14, SLMAP, SMAD1, SMAD7, SMARCA2, SMIM1, SMIM3, SMOX, SMPD3, SMPDL3A, SNCA, SNCB, SNX10, SNX18, SNX19, SNX25, SNX3, SNX9, SOCS1, SOD2, SORT1, SOX6, SP100, SP6, SPAG5, SPARC, SPC25, SPIN4, SPINK2, SPNS3, SPOUT1, SPP1, SPPL2A, SPRY2, SPSB3, SPSB4, SPTA1, SPTB, SQLE, SRC, SRD5A3, SREBF1, SREBF2, SRPK1, SRPK2, SRPK3, SRXN1, SSH3, SSRP1, ST3GAL1, ST6GALNAC4, ST7, ST8SIA1, STAB1, STAG3, STARD4, STARD7, STAT1, STAT2, STAT3, STAT4, STEAP3, STK3, STK39, STK40, STN1, STOM, STON2, STRADB, STS, STX11, STX1A, STXBP5, STXBP6, SULF2, SUV39H1, SWT1, SYN1, SYN2, SYNGR4, SYNM, SYNPO, SYNPO2, SYT15, SYT2, SYTL4, TAB3, TACC2, TAGAP, TAL1, TAP1, TAPBP, TARP, TARS3, TAX1BP1, TAX1BP3, TBC1D1, TBC1D2, TBC1D22B, TBC1D8, TBCEL, TCF7, TCF7L1, TCF7L2, TCIRG1, TCN2, TCTA, TCTN2, TDRP, TEF, TENT5C, TESC, TFDP1, TFDP2, TFE3, TFEC, TFIP11, TFPI, TFPI2, TFR2, TG, TGFB1I1, THBD, THBS1, THBS4, THOC3, THRA, THYN1, TICAM1, TICRR, TIFA, TIGIT, TIMP1, TIMP3, TJP1, TK1, TLCD4, TLE5, TLN1, TLR5, TLR7, TM4SF19, TM7SF2, TMCC2, TMED5, TMEM106A, TMEM121B, TMEM170B, TMEM183A, TMEM204, TMEM213, TMEM229B, TMEM245, TMEM255A, TMEM26, TMEM273, TMEM37, TMEM44, TMEM51, TMEM63C, TMEM91, TMLHE, TMOD1, TMOD2, TMPO, TMPRSS9, TMT1B, TNFAIP6, TNFRSF10A, TNFRSF18, TNFRSF25, TNFSF4, TNFSF9, TNIP1, TNIP3, TNRC18, TNRC6C, TNS1, TNS3, TNS4, TOMM7, TOP1, TOP2A, TP53I11, TP53INP2, TPH2, TPM1, TPM3, TPPP, TPX2, TRAFD1, TRAK2, TRAT1, TREM2, TREML1, TREML2, TRERF1, TRIB1, TRIM10, TRIM15, TRIM17, TRIM21, TRIM25, TRIM28, TRIM38, TRIM45, TRIM56, TRIM58, TRIM67, TRIM7, TRIM72, TRIP12, TRPM6, TSC22D1, TSEN54, TSPAN2, TSPAN7, TSPO2, TSPOAP1, TSR2, TST, TSTD1, TTC1, TTC28, TTC3, TTC39A, TTC39B, TTC7B, TTYH3, TUB, TUBA1A, TUBA1C, TUBA4A, TUBA8, TUBB1, TUBB2A, TUBB2B, TUBB4B, TUBGCP4, TUFM, TUSC3, TWIST2, TXN, TYMP, TYMS, UBALD2, UBB, UBE2C, UBE2D1, UBE2D4, UBE2H, UBE2J1, UBE2L6, UBE2O, UBTF, UBXN11, UBXN2B, UBXN6, UCP2, UGP2, UHRF1, ULK1, ULK2, UNC119B, UNC93B1, UROS, USO1, USP20, USP28, USP32, UST, VAMP2, VAMP3, VANGL1, VCAN, VCL, VCPIP1, VDR, VHL, VIPR1, VMO1, VMP1, VNN1, VNN2, VPS13B, VPS9D1, VRK2, VSIG4, VWA2, VWF, WARS1, WASF3, WBP2, WDR13, WDR26, WDR45, WDR47, WDR54, WDR83OS, WDR91, WEE1, WFS1, WIPF1, WIPI1, WNT5A, WSB1, WSB2, WSCD1, WWTR1, XAF1, XK, XPC, XPNPEP1, XPO7, XRCC2, XRCC6, XRN1, XRN2, YIPF3, YPEL1, YPEL4, YWHAQ, ZAP70, ZBTB32, ZBTB38, ZBTB4, ZBTB46, ZBTB47, ZBTB7A, ZBTB7B, ZCCHC24, ZCCHC7, ZDHHC2, ZER1, ZFAND3, ZFP82, ZG16B, ZMAT2, ZMYND11, ZMYND15, ZNF107, ZNF146, ZNF160, ZNF165, ZNF215, ZNF222, ZNF224, ZNF235, ZNF248, ZNF267, ZNF274, ZNF286A, ZNF3, ZNF329, ZNF331, ZNF362, ZNF366, ZNF385A, ZNF395, ZNF418, ZNF423, ZNF467, ZNF473, ZNF540, ZNF541, ZNF549, ZNF746, ZNF770, ZNF827, ZNF862, ZNFX1, ZSCAN16
Column: 41467_2025_65552_MOESM6_ESM.xlsx-S4_4_Venn_diagram-Unnamed_2

Genes (583): AAMDC, AAMP, ABRAXAS1, ABTB1, ACAT1, ACOT1, ACTN1, ACTN4, ACTR10, ADAT2, ADCK2, ADM2, ADNP, ADNP2, ADPRM, ADTRP, AFF3, AFG3L2, AGPAT5, AIG1, AK2, AKAP17A, AKT2, APH1A, ARF3, ARHGEF35, ARL16, ARMCX2, ARMCX5, ARMCX6, ARPC5, ARSB, ASB1, ASCC3, ATXN10, ATXN1L, ATXN7L3, AURKAIP1, B3GALNT2, BACH2, BAG5, BAP1, BCKDK, BCL11A, BEX2, BEX4, BLCAP, BLTP3A, BNIP1, BRCC3, BRD1, BRD9, BTBD1, BTBD3, C1orf174, CABP4, CBLL1, CCDC125, CCDC157, CCDC6, CCDC69, CCDC9, CCNJ, CD164, CD48, CDC5L, CDH22, CDK17, CDK20, CDK2AP1, CEACAM1, CEACAM4, CEBPE, CELF2, CENPB, CEP350, CEP57L1, CERCAM, CFAP119, CHMP3, CHORDC1, CHRAC1, CHST7, CIAPIN1, CIB1, CITED4, CLASP2, CLN3, CMTM2, CMTM7, CNNM4, CNPPD1, CNTRL, COG2, COX20, COX4I1, COX6B1, CPLX3, CPNE2, CPSF4, CPTP, CRACR2B, CRCP, CREB3L2, CREBRF, CRTC3, CRYZL1, CSGALNACT1, CXCR2, CYB561A3, CYP4F8, CYSTM1, CYTH1, DACH1, DBNL, DCAF15, DCAF4, DCAF5, DCP1A, DCTD, DDX20, DDX47, DENND11, DENR, DHX34, DHX38, DHX40, DMAC2L, DNAJC21, DNAJC4, DUSP12, DVL1, DZANK1, E2F4, EBF1, ECPAS, EED, EEF1A1, EEF1B2, EEF2, EEFSEC, EFNA1, EGLN1, EID2, EIF1, EIF2B5, EIF3F, ELAC2, ELAPOR1, ELOA, ELOF1, EML4, ENSA, ENTPD1, ERBB2, ETHE1, EXOC1, EXOC8, EXOSC4, FADS3, FAM117B, FAM168B, FAM3A, FANCI, FASTKD5, FBXO2, FBXO21, FGFRL1, FKBP9, FOXJ3, FOXK1, FSTL3, FUS, FXYD5, GARRE1, GATAD2B, GDI1, GET3, GGTLC1, GGTLC2, GIMAP6, GIT1, GNA12, GNE, GNL1, GNMT, GNPDA2, GOSR2, GPR20, GPRASP1, GRAP, GRHPR, GSK3B, GSTA4, GUCD1, H1-3, H2AC7, HACL1, HCFC1R1, HCRTR1, HCST, HECTD1, HIC2, HINT3, HLA-DQB1, HLA-DQB2, HLA-DRA, HLA-DRB3, HLX, HMGB1, HNRNPH1, HNRNPK, HNRNPU, HPCAL1, HSDL2, IER5, IFT20, IGF1, IKZF2, IKZF4, IL18R1, IL40, IMMP2L, INTS11, IRF8, ITFG2, JADE3, KAT5, KATNA1, KBTBD2, KCP, KCTD17, KCTD5, KCTD9, KDELR1, KDM4C, KIAA2013, KIF1C, KLF3, KLHL11, KLHL24, KLHL26, KLHL3, KRABD5, KRT23, KRTAP10-10, KXD1, KYAT3, L3MBTL3, LDLRAD4, LDOC1, LIN37, LIN7A, LIPT2, LRRC47, LRRC8B, LRRFIP2, LSM6, LTK, MACF1, MAD2L1BP, MAF1, MAGED2, MALT1, MAN1A2, MCUB, MED10, MED14, MED26, MED30, METTL21A, MGAT1, MIEF1, MLLT10, MLLT3, MOAP1, MOB3A, MOSPD3, MRPL38, MRPS10, MRPS30, MSANTD4, MSL1, MSRB2, MTX1, MXD1, N4BP2L2, NAPB, NASP, NDE1, NDUFS5, NECAP2, NEK1, NELL2, NFRKB, NGDN, NHSL3, NNT, NOL9, NPB, NRDC, NRIP3, NRL, NRM, NSMF, NUAK2, NUCB2, NUP93, NXF1, OR2H1, OSBPL2, OSBPL3, OTUD3, P3H3, PABIR3, PAPSS1, PARP8, PASK, PCBP2, PDCL, PDE4DIP, PDE6B, PEPD, PGAP2, PHF12, PHF2, PHF20L1, PHLDB3, PI4KA, PIGS, PIN4, PIP4P1, PITPNA, PLAA, PLEKHA2, PLEKHA3, PLEKHJ1, PLEKHN1, PNO1, POGZ, POLDIP3, POLR1C, POLR1D, POLR2L, POLR3F, PPA2, PPCS, PPIA, PPM1D, PPP1R3G, PPP4R2, PRDM1, PRELID1, PRKAB1, PRKAG3, PRKAR1A, PSMA1, PSMD1, PSMF1, PSTPIP1, PTPN11, PUDP, PWWP2A, QSOX2, QTGAL, RAB36, RAB44, RAB7A, RABGGTA, RAPGEF1, RASA3, RBBP4, RBM3, RBM4, RBM48, RBSN, RCBTB1, RECQL, RELA, REPS1, REPS2, RFX2, RFX7, RMDN1, RNASE1, RNF114, RNF4, RNPS1, ROPN1L, RPL18A, RPL38, RPL39, RPP38, RPS15A, RPS29, RPS3A, RPS6KB1, RPSA, RSPH9, RTCB, RTL6, RTN3, SCML1, SELENOH, SELENOM, SERPINB9, SESN2, SETD6, SFPQ, SFT2D3, SFTPA2, SFXN5, SGPL1, SH3KBP1, SHC1, SINHCAF, SIRPD, SLC22A7, SLC23A2, SLC26A6, SLC35F5, SLC39A10, SLC39A4, SLC44A2, SMAD3, SMAGP, SMARCA5, SMARCD2, SMG8, SMIM12, SMNDC1, SMPD2, SMPD4, SMS, SNRPB, SNX1, SPG7, SPIN1, SPINT2, SPNS2, SPOCD1, SRD5A1, SRRM1, SRSF8, SS18, STK24, STMP1, STX17, STX18, STX8, SUGP1, SUMO3, SUPT20H, SWI5, SYNC, SYNE3, SYS1, TADA1, TAF11, TAS1R3, TASP1, TBC1D10B, TBC1D25, TBCD, TBP, TDG, TGIF1, THOC5, TIGD1, TLE1, TMEM11, TMEM129, TMEM138, TMEM14B, TMEM18, TMEM203, TMEM209, TMEM217, TMEM222, TMEM267, TMEM38A, TMEM41B, TMEM62, TMSB15B, TNIK, TOB1, TOMM20, TP53I3, TRAF6, TRAK1, TRAPPC1, TRAPPC13, TRMT61A, TRNT1, TSPYL4, TTC12, TTC9C, TTYH2, TUBGCP2, TUT4, TWF2, UBE2L3, UBE2Z, UBE3A, UBIAD1, UBP1, UCKL1, UPRT, USB1, USF3, USP10, VAC14, VAPB, VASH2, VAT1, VAV2, VKORC1, VMA22, VPS13A, VPS37D, VPS39, VSTM1, WARS2, WASF2, WASHC2C, WASL, WDR45B, WDR73, WDR82, WHR1, XIAP, YIPF1, YKT6, YME1L1, YRDC, ZBTB14, ZBTB43, ZBTB5, ZCCHC10, ZCCHC17, ZCCHC18, ZCCHC2, ZFAND4, ZFP30, ZGRF1, ZNF134, ZNF14, ZNF212, ZNF236, ZNF26, ZNF263, ZNF276, ZNF304, ZNF322, ZNF337, ZNF416, ZNF426, ZNF461, ZNF513, ZNF529, ZNF543, ZNF548, ZNF551, ZNF565, ZNF571, ZNF581, ZNF592, ZNF618, ZNF644, ZNF689, ZNF747, ZNF75A, ZNF773, ZNF776, ZNF780A, ZNF791, ZNF814, ZNF830, ZNF875, ZNHIT3, ZSCAN21, ZXDB, ZXDC
Column: 41467_2025_65552_MOESM6_ESM.xlsx-S4_4_Venn_diagram-Unnamed_3

Genes (106): ABCG2, ADAMTSL4, AK9, ALAS2, ALOX5, APOBEC3A, ARPC1B, BACE2, BCL3, BTBD8, C1QA, C1QB, C1QC, C3, CCR2, CD163, CD63, CDH17, CEBPB, CEBPD, CRISPLD2, CTSZ, DDIT4, DESI1, ELF4, EMP1, FCAR, FCN1, FERMT3, FES, FGR, FLVCR2, FPR1, FPR2, GADD45B, GGT5, GPCPD1, HBB, HCK, HMGN3, HMOX1, ICAM1, IL10RA, IL1B, IL21R, IL27, IRF1, IRF7, IRF9, ITGAM, ITGB2, JAK3, JUNB, KIF18B, KLHDC7B, LAIR1, LRP10, LRRN3, MTHFD2, MVP, MYD88, NCF1, NFKB2, NFKBIA, NLRC5, OSGIN1, OSM, PADI4, PIK3AP1, PLIN3, PRC1, PYCARD, PYGL, R3HDM4, RAB3IL1, RGS19, RHBDF2, ROR2, RUNX3, SBNO2, SELL, SERPING1, SERTAD1, SHOC2, SIGLEC11, SIGLEC14, SIGLEC9, SLA, SLC16A3, SLC1A5, SLC28A3, SLCO4A1, SOCS3, SPI1, SSX2IP, STING1, STXBP2, TGM2, TMEM165, TNF, TRIB3, TSC22D3, TSPO, UPP1, VASP, ZFPM2
Column: 41467_2025_65552_MOESM6_ESM.xlsx-S4_4_Venn_diagram-Unnamed_4

Genes (41): ARHGAP19, CELSR1, CLDN11, COMTD1, CSF3R, CXCL12, CXCR1, DEFB124, DMTF1, GADD45G, GAS2L2, GORAB, GPR4, GPSM3, H2AC21, H3C15, HERC6, HMGXB4, IL4R, KCNH3, LIPE, LRRC17, MCTP2, MEF2B, MMP25, NCF4, PLOD1, PUS7L, RBM12, RCN3, RNF207, SERPINF2, SH3TC1, SLC14A1, SLPI, SP7, STEAP4, SYNGR2, TNFRSF10C, VWA1, ZNF567
Column: 41467_2025_65552_MOESM6_ESM.xlsx-S4_4_Venn_diagram-Unnamed_5

Genes (85): AAGAB, ACHE, ACP1, AIM2, ALPL, AMFR, ANXA11, ASTE1, ATP6V0A1, ATP6V0D1, B3GNT8, BCOR, C1orf21, CA4, CALU, CD200, CD74, CEP20, CHD5, CHD6, CIRBP, CLCN5, COQ8A, CTSB, DYRK2, EEIG1, EHD1, ESRRA, FLOT1, FOXO1, GADD45A, GGT1, GNG10, GRB10, GYS1, HSD3B7, HYAL3, IDH3B, IL15RA, IL18RAP, IMP3, INHBA, KIAA0040, MGAM, MKLN1, MTHFR, MYLIP, NENF, NIN, NR1D1, NUDT22, ORM1, PATZ1, PGLYRP1, PHACTR2, PID1, PLBD1, PSMD9, PSME4, QPCT, RAB3D, RAI1, RBX1, RFTN1, RNASE3, RPL10, RPL22, S100A12, S100P, SELENOI, SEMA7A, SERF2, SIGLEC5, SIRPB1, SQOR, TALDO1, TCOF1, TMEM43, TPM4, TRPM2, TSPAN17, UBASH3A, UBTD1, WBP11, ZIK1
Column: 41467_2025_65552_MOESM6_ESM.xlsx-S4_4_Venn_diagram-Unnamed_6

Paper: PMC12658235 (part 2 of 2)
